Paper: PMC12519639
Gene lists read by software from the paper's tables and supplementary files (Rummagene). Names were converted to human gene symbols, whatever the organism studied; row order is not kept.

Column: 12917_2025_Article_5063.nxml-Table_1-Genes
Genes (14): PINK1 APOA2 PRKN GPX1 LCAT FABP1 APOC4 MAP1LC3B ABCG5 SOD2 GPX4 ABCG8 BECN1 SOD1
